Gene lists read by software from the paper's tables and supplementary files (Rummagene). Names were converted to human gene symbols, whatever the organism studied; row order is not kept.

Genes (16): ABCB11, AGRP, CARTPT, CAT, CYP7A1, FTO, IL6, METTL14, METTL3, NPY, NR1H4, POMC, SOD1, YTHDF1, YTHDF2, YTHDF3
Column: mmc1.docx-0-Target_Genes

Genes (6): FTO, METTL14, METTL3, NR1H4, YTHDF1, YTHDF2
Column: mmc1.docx-1-Target_Protein

Paper: PMC12819036
